Gene lists read by software from the paper's tables and supplementary files (Rummagene). Names were converted to human gene symbols, whatever the organism studied; row order is not kept.

Genes (160): CDC20, NCAPD2, NASP, NEK2, BUB1B, MCM6, NLRP2, RAD51AP1, HMMR, RRM1, CTCF, HSPA8, MCM4, VDR, G2E3, KIF20B, KPNA2, TUBB, ANKRD36C, PIMREG, HELLS, ZNF251, KIF20A, RRM2, CASP8AP2, TIPE1, CDK1, BMF, CDC45, NUSAP1, ID3, CCND2, RUMY2, PPARA, PLK1, CARHSP1, HSPB8, CCND1, UHRF1, ARHGEF39, E2F1, MCM5, UBR7, PCNA, LBR, RACGAP1, AURKB, PIF1, E2F8, RREB1, KIF23, NPAT, SMAD6, RANGAP1, SMC4, CENPF, RUMY1, RFC2, POLD3, H1-0, SERPINB4, DMRTA1, CDKN2C, ZNF672, CDC6, MYB, MCM2, NUTM2A, DHFR, CCNE2, TTK, PTTG1, BIRC5, TUBB4B, ORC1, ATAD2, BRIP1, UBE2C, CDC25C, TCEAL1, TGIF1, CCNE1, CENPE, GINS2, BCL6, ANP32E, CENPA, NCAPH, AURKA, DLGAP5, TIPIN, DSCC1, WDR76, KIF2C, GTSE1, RAD51, GMNN, BRCA1, CDKN2D, HMGB2, FEN1, TPX2, MSH2, E2F2, SLBP, ECT2, CCNA2, POLA1, FAM111B, TRPS1, CLOCK, MCM10, UNG, GLI1, ZNF860, PRIM1, CDKN3, CKAP5, DTL, CKS2, CDC25B, PSRC1, NUF2, ANLN, BMAL1, MKI67, TYMS, CDCA3, HJURP, CBX5, CENPU, CDCA5, CLSPN, RORC, CHAF1B, KIF11, CCNB2, BRCA2, CCNF, CKAP2L, EXO1, ZNF367, TACC3, TOP2A, TMPO, SOX4, CDC25A, BUB1, USP1, E2F5, NDC80, CKAP2, CDCA2, GAS2L3, CDCA7, RFC4, CKS1B, CDCA8, RPA2, CCNG2
Column: mBio.00182-20-st002.xlsx-Table_S2-Unnamed_1

Paper: PMC7373195
